Source: Rummagene, which extracts columns of genes from supplementary tables. Genes are given as human symbols even where the study used another organism, and not in the table's order.

Genes (10): ELL2, GPX3, MME, MYT1L, NAALADL1, RAB26, REST, ROBO2, SDC4, SOX2
Column: jciinsight-11-207543-s150.xlsx-LTL331R_cell_line-Unnamed_0

Genes (9): EPHB1, GLIPR2, MT1X, PTPN14, REST, SATB1, SDK2, SLITRK6, SRD5A2
Column: jciinsight-11-207543-s150.xlsx-NCI-H660-Unnamed_0

Genes (9): ADRB2, ASCL1, ID2, LRRN1, P2RY1, PROX1, REST, SOX2, THBS1
Column: jciinsight-11-207543-s150.xlsx-LTL331R_PDX-Unnamed_0

Genes (19): ANXA6, BCL3, CBLB, CHD2, DMAP1, DNA2, DNMT3B, FBXO6, FZD8, MBD5, MBIP, NAA10, OLIG3, OXCT1, PARN, PRL, RCN1, XRCC5, ZBTB45
Column: jciinsight-11-207543-s164.xlsx-TKO_DepMap-NCI-H660_DepMap_Essential_Genes_Dependency_Score_-0_5

Genes (17): ABCA1, ABCA3, ANXA9, BACE2, CCL2, CDK2AP1, EYA2, ITGA2B, NID2, PDE1C, PRDM16, PTK2B, S100A3, SEMA5A, SKP2, SLPI, TIMP3
Column: jciinsight-11-207543-s164.xlsx-TKO_DepMap-Unnamed_10

Genes (8): ARSG, ASPH, COL5A2, DYNC2H1, FBXW4, GMDS, PER3, TEF
Column: jciinsight-11-207543-s164.xlsx-TKO_DepMap-Unnamed_11

Genes (16): ACCS, ADGRA2, COL11A1, COL6A3, CRYL1, DKK3, FCGRT, IL1R1, P2RX6, PCDHB11, PCDHGA3, RCN3, RHOU, TRAF5, TSPO, WWP2
Column: jciinsight-11-207543-s164.xlsx-TKO_DepMap-Unnamed_12

Genes (12): ABLIM3, CRYBB1, FBXW4, IL1R1, ITPR3, OXCT1, PDE6A, PRKCA, SLC39A13, TSPO, WWP2, XRCC5
Column: jciinsight-11-207543-s164.xlsx-DKOcr298_DepMap-NCI-H660_DepMap_Essential_Genes_Dependency_Score_-0_5

Genes (8): CCL2, COL6A3, DSC2, PFKFB4, PLAUR, S100A3, SERPINA12, SLPI
Column: jciinsight-11-207543-s164.xlsx-DKOcr298_DepMap-Unnamed_10

Genes (12): ACCS, BACE2, COL11A1, CTNNBL1, MERTK, NPHP4, P2RX6, PCDHB11, PCDHGA3, PER3, RXRA, WHRN
Column: jciinsight-11-207543-s164.xlsx-DKOcr298_DepMap-Unnamed_11

Genes (5): ABCA3, CRYL1, FCGRT, FMO1, RHOU
Column: jciinsight-11-207543-s164.xlsx-DKOcr298_DepMap-Unnamed_12

Genes (31): ADORA1, ANXA9, BEGAIN, CACNB2, CAPN2, CCK, CCL28, CDK2AP1, CNGB1, COL6A3, DPP7, EYA2, FCGRT, GJA3, GPR162, MYCL, P2RX6, PCDHGA3, PCDHGB3, PRDM16, PRTN3, RGPD3, RHOU, RPH3AL, SEZ6L2, SFN, SLPI, SOX2, SRPX, TDRD9, TSPO
Column: jciinsight-11-207543-s164.xlsx-LTL331R_cell_line_DepMap-Unnamed_10

Genes (7): CAPN2, COLEC10, MYCL, SENP1, STX1B, TDRD9, TINAGL1
Column: jciinsight-11-207543-s164.xlsx-NCI-H660_DepMap-NCI-H660_DepMap_Essential_Genes_Dependency_Score_-0_5

Genes (42): ABCA1, ADORA1, ANXA9, BCL3, BDKRB2, BEGAIN, BPNT1, CCL28, CDK2AP1, CNGB1, DLGAP1, DSC2, FCGRT, FOXA3, GPA33, GPR162, HSD17B14, IL32, ITGA2B, ITGB6, KCNK2, KLK1, LBX1, MPPED1, P2RY14, PCDHB11, PCDHGB3, PDE6A, PFKFB4, PRDM16, PRSS12, RHOU, RPH3AL, S1PR2, SERPINH1, SLC18A1, SLPI, SRPX, TIMP3, TRAF5, TSPO, YBX2
Column: jciinsight-11-207543-s164.xlsx-NCI-H660_DepMap-Unnamed_10

Genes (19): EXOSC9, HTR5A, ISY1, MED4, NSRP1, PCDHA9, PCDHB11, PLK1, PPWD1, RBM22, SENP1, SGO1, SKA2, SOX2, SRPX, SRSF3, SSRP1, USP40, ZSCAN20
Column: jciinsight-11-207543-s164.xlsx-LTL331R_PDX_DepMap-NCI-H660_DepMap_Essential_Genes_Dependency_Score_-0_5

Genes (30): ANG, AP4M1, APOL2, BCL2, BCL2L10, BCL3, BEGAIN, CACNB2, CCL28, CCR7, CDC7, CWC22, DSC2, EPB41L4A, ERBB2, EYA2, FOXA1, GJA3, ISX, L3MBTL2, LHX5, MAP2K1, MTNR1A, PCDHGB3, RGS19, RHOU, S100A3, SLC22A16, SMC2, SRSF1
Column: jciinsight-11-207543-s164.xlsx-LTL331R_PDX_DepMap-Unnamed_10

Paper: PMC13596728
